Paper: PMC5505004
Source: Rummagene, which extracts columns of genes from supplementary tables. Genes are given as human symbols even where the study used another organism, and not in the table's order.

Column: zjev-6-1322454.nxml--Antigen
Caption: The antibodies that were used in this study are listed in **Table 1**  Antibody specificationsCD41a /αIIbCD40CD40LPDGF-BBαSMACalponinCD63CD81CD9
Genes (5): CD40, CD40LG, CD63, CD81, CD9
